Source: Rummagene, which extracts columns of genes from supplementary tables. Genes are given as human symbols even where the study used another organism, and not in the table's order.

Genes (1313): AAK1, ABCA1, ABCA6, ABCC1, ABCE1, ABHD18, ABHD3, ABI1, ABL1, ABL2, ACAP2, ACSL3, ACSL4, ACSM3, ACTA2, ACTB, ACTG1, ACTG2, ACTN1, ACTN4, ACTR2, ACYP2, ADAM17, ADAM9, ADAMTS1, ADAMTS12, ADAMTS4, ADAMTS9, ADD3, ADGRF5, ADH5, AFDN, AFF4, AFTPH, AGAP1, AGFG1, AGO2, AGO3, AHCYL1, AHI1, AHR, AK3, AKAP12, AKAP13, AKAP19, AKR1B1, AKT3, ALCAM, ALDH2, ALPK1, AMD1, AMIGO2, AMOTL1, ANGPT2, ANK3, ANKRD10, ANKRD17, ANKRD28, ANKRD36C, ANKRD44, ANTXR1, ANXA1, ANXA3, ANXA5, AOPEP, AP3B1, APOD, ARF4, ARFGAP3, ARFGEF2, ARHGAP10, ARHGAP18, ARHGAP21, ARHGAP24, ARHGAP26, ARHGAP29, ARHGAP5, ARHGEF10, ARHGEF12, ARHGEF28, ARHGEF38, ARID4A, ARID5B, ARIH1, ARL13B, ARL6IP5, ARL8B, ARLN, ARMC8, ARMC9, ARMCX3, ARNT, ARPC3, ARPP19, ARRDC3, ASAP1, ASPH, ATF3, ATF4, ATG7, ATM, ATP13A3, ATP1B1, ATP1B3, ATP2B4, ATP5F1E, ATP5MC1, ATP5MC2, ATP5MG, ATP5PF, ATP6V0A1, ATP6V0E1, ATP8B1, ATRN, ATXN2, ATXN3, AUH, AUTS2, AXL, B2M, BAZ1A, BAZ1B, BCL2, BCLAF1, BCOR, BHLHE41, BICC1, BIRC3, BIRC6, BMERB1, BNIP3L, BRD2, BRINP1, BRIX1, BRK1, BRWD1, BTG1, BZW1, C1R, C1S, C1orf21, C1orf54, CAB39, CACNA2D1, CACNB4, CADPS2, CALCRL, CALD1, CALM1, CALR, CALU, CAMK2D, CAMTA1, CAP1, CAPN2, CARMIL1, CAV1, CAV2, CAVIN1, CBLB, CCDC80, CCDC88A, CCDC91, CCL2, CCL28, CCN1, CCNB1IP1, CCND3, CCNI, CCNL1, CCSER1, CD200, CD24, CD2AP, CD44, CD46, CD47, CD53, CD59, CD63, CD74, CD83, CD99, CDC27, CDC42EP3, CDC42SE2, CDCP1, CDH1, CDH11, CDK19, CDR2, CEBPB, CELF2, CEP170, CFAP69, CFH, CFLAR, CHD1, CHD2, CHD9, CHI3L1, CHI3L2, CHIC2, CHN1, CHPT1, CHST11, CISD1, CKAP4, CLDN11, CLEC16A, CLEC2B, CLIC1, CLINT1, CLIP1, CLIP2, CLK1, CLMN, CLMP, CLOCK, CMYA5, CNIH3, CNKSR3, CNN3, CNOT2, CNOT6L, CNTNAP3, COBL, COBLL1, COG5, COL15A1, COL1A2, COL3A1, COL4A1, COL4A2, COL4A5, COL5A2, COL6A2, COL6A3, COP1, COPA, COPS2, CORO1C, COX6B1, COX6C, COX7A2, COX7C, COXFA4, CPE, CREB3L2, CREB5, CREM, CRIM1, CRISPLD2, CRTAP, CRY1, CRYAB, CSF2RA, CSNK1A1, CSNK1E, CSRP1, CSTA, CSTB, CTBP2, CTNNAL1, CTNNB1, CTSB, CTSK, CTSL, CTSS, CTTNBP2NL, CUL3, CUX1, CXCL1, CXCL8, CXCR4, CYBRD1, CYCS, CYLD, CYP1B1, CYP7B1, CYRIB, CYTH1, CYTIP, DAAM1, DAPK2, DBI, DCAF6, DCAF7, DCN, DCP1A, DDX17, DDX21, DDX5, DEFB1, DENND1A, DENND4A, DENND5A, DGKH, DHFR, DHX32, DIAPH2, DICER1, DIP2B, DIP2C, DLC1, DLG1, DLG2, DMD, DNAH14, DNAJA1, DNAJB11, DNAJB6, DOCK4, DOCK8, DOCK9, DPYD, DRAM1, DST, DTNA, DTNB, DUSP1, DYNC2H1, DYNLT1, EBF1, ECPAS, EDF1, EDNRB, EEF1A1, EFEMP1, EFNA5, EGFLAM, EGR1, EHF, EID1, EIF1, EIF1AX, EIF1B, EIF2AK3, EIF3A, EIF3E, EIF3I, EIF3K, EIF4A2, EIF4E, EIF4E2, EIF4G3, ELF1, ELF2, ELF3, ELL2, ELMO1, EMP1, EMP2, ENAH, ENTPD1, ENTREP1, EPB41L2, EPB41L3, EPB42, ERG, ERH, ERO1A, ERRFI1, ESYT2, ETV6, EXOC4, EXT1, EYA2, EZR, F3, FAAH2, FAF1, FAM13A, FAM177B, FAM20A, FBN1, FBXL17, FBXL20, FBXL7, FBXO32, FBXO42, FBXW7, FCER1G, FCHSD2, FDPS, FERMT2, FEZ2, FGD4, FGF1, FGF7, FGFR1, FHIP1A, FHIT, FHOD3, FKBP5, FLNB, FMNL2, FMO2, FNBP1, FNBP1L, FNDC3A, FNDC3B, FNIP2, FOS, FOSB, FOXJ3, FOXK2, FOXN3, FOXO3, FOXP1, FRMD4A, FRMD6, FSTL1, FTH1, FTL, FXYD3, FYN, G3BP1, GAB2, GABRP, GADD45A, GALNT10, GALNT18, GALNT3, GAN, GAREM1, GART, GAS7, GBE1, GBP2, GCLM, GDI2, GEM, GHR, GJA1, GLIPR1, GLS, GLUL, GNA13, GNAQ, GNAS, GNB1, GNG12, GNL3, GOLGA4, GOLGB1, GOLT1B, GPATCH8, GPBP1, GPC5, GPD2, GPM6B, GPR183, GRAMD2B, GRB14, GRB2, GRIP1, GRK5, GSK3B, GTF2H5, GTPBP4, H2AC6, H2BC5, H3-3B, HECTD1, HERC1, HERPUD1, HGF, HIBCH, HIF1A, HILPDA, HIPK2, HIPK3, HIVEP1, HIVEP2, HIVEP3, HLA-A, HLA-B, HLA-C, HLA-DRA, HLA-DRB1, HLA-DRB5, HLA-E, HMCN1, HMOX1, HNRNPA1, HNRNPC, HNRNPDL, HNRNPM, HOOK3, HPSE2, HSP90AA1, HSP90AB1, HSP90B1, HSPA5, HSPA9, HYCC1, HYCC2, IARS1, ICAM1, IER3, IFI16, IFITM2, IFITM3, IFNAR2, IFRD1, IFT43, IGF1, IGFBP3, IGFBP4, IGFBP7, IL15RA, IL1B, IL1R1, IL4R, IL6, IL6ST, ILF2, IMMP2L, INO80D, INPP1, INPP4A, INSR, IPO7, IQCJ-SCHIP1, IQGAP1, IRAK2, IRAK3, IRS2, ITGA2, ITGA5, ITGA6, ITGAV, ITGB1, ITGB5, ITGB6, ITGB8, ITM2A, ITPR2, ITSN1, JARID2, JAZF1, JMJD1C, KANK1, KANSL1L, KAZN, KCNMA1, KCNQ1, KDM5B, KDM7A, KHDRBS1, KIAA1217, KIF13A, KIF1B, KIF5B, KLF6, KLHL2, KLHL5, KMT2A, KMT2E, KREMEN1, KRT14, KRT17, KRT7, KYNU, L3MBTL4, LAMA1, LAMA3, LAMB1, LAMB3, LAMC1, LAMC2, LAMP2, LAPTM4A, LARGE1, LDHB, LDLRAD3, LDLRAD4, LGALS1, LGALS3, LGR4, LHFPL2, LHFPL6, LIMA1, LIMS1, LINGO1, LMNA, LMO4, LMOD1, LOXL2, LPAR1, LPAR6, LPIN1, LPP, LRBA, LRFN5, LRMDA, LRP1, LRP1B, LRRFIP1, LRRFIP2, LSM14A, LSM5, LTBP2, LUM, LUZP1, LYN, LYST, MACF1, MAGI1, MAGI2, MAML2, MAML3, MAN1A1, MAOB, MAP1B, MAP1LC3B, MAP2, MAP2K1, MAP3K13, MAP3K5, MAP4, MAP4K3, MAP4K4, MAP4K5, MAP7, MAPK8, MARK3, MAST4, MAX, MBNL1, MBNL2, MCL1, MCTP1, MDM2, MED13L, MEDAG, MEF2A, MEF2C, MEIS1, MEIS2, MGP, MGST1, MGST2, MIB1, MICAL3, MID1, MIMS2, MINDY2, MINK1, MME, MMP2, MMP3, MNAT1, MOB3B, MON2, MORF4L2, MPRIP, MPZL1, MPZL3, MRPL51, MRPS18C, MRPS21, MRTFA, MSI2, MSMO1, MSRB3, MT-CO2, MT-CO3, MT-ND3, MT-ND5, MT1E, MT2A, MTDH, MTHFD2, MTHFD2L, MTUS1, MYCBP2, MYH11, MYH9, MYL12A, MYL12B, MYLK, MYO1B, MYO1E, MYO5B, MYO6, MYO9A, MYOF, N4BP2L2, NAA25, NAA50, NAALADL2, NAMPT, NARS1, NAV1, NAV2, NBEAL1, NBPF19, NCK1, NCKAP1, NCOA1, NCOA2, NCOA3, NCOA7, NDRG1, NDRG2, NDUFB1, NEBL, NEDD4L, NEDD9, NEK10, NEO1, NEXN, NF1, NFASC, NFE2L2, NFIA, NFIB, NFKB1, NFKBIA, NFKBIZ, NHSL1, NIBAN1, NID1, NNMT, NOP10, NOP58, NOS1AP, NPAS2, NPAS3, NPC1, NPC2, NPM1, NR4A2, NR6A1, NRG1, NRP1, NSD3, NSMCE1, NTN4, NUB1, NUCLEOLIN, NUP153, NUP98, NXN, OLFM1, OSBPL5, OSBPL8, OSBPL9, OSER1, OTUD7A, P4HA1, PABPC1, PACSIN2, PAK3, PALLD, PAMR1, PARD3, PARK7, PATJ, PAWR, PBX1, PCM1, PCNX1, PDE10A, PDE4B, PDE4D, PDE4DIP, PDE7A, PDE8A, PDGFRA, PDGFRB, PDGFRL, PDIA3, PDLIM5, PDPN, PDS5B, PDXDC1, PDZRN3, PEAK1, PECAM1, PELI1, PFDN5, PFKFB3, PHC2, PHF20, PHF21A, PHLPP1, PICALM, PID1, PIK3C2A, PIK3C2G, PIK3CA, PIK3R1, PIK3R5, PIP4K2A, PIP5K1A, PITPNB, PITPNC1, PJA2, PKD2, PKIG, PKP4, PLA2G4A, PLAAT4, PLCB1, PLD1, PLEKHA5, PLEKHG1, PLEKHH2, PLIN2, PLPP1, PLPP3, PLS3, PLXDC2, PNISR, PNP, PNPLA8, PNRC1, PNRC2, POMP, POSTN, POU2F1, PPFIBP1, PPIA, PPP1CB, PPP1R12A, PPP1R12B, PPP2CB, PPP2R2A, PPP2R5C, PPP3CA, PPP6R3, PRDM2, PRDX1, PRDX6, PRELID3B, PRKAR1A, PRKCE, PRKCH, PRKD1, PRKD3, PRKG1, PRKX, PRRX1, PRSS23, PSAP, PSEN1, PSG4, PSMA3, PSMA4, PSMA7, PSMB1, PSMB7, PSMC1, PSMC2, PSME4, PSTPIP2, PTBP2, PTBP3, PTEN, PTGS2, PTK2, PTN, PTPN1, PTPN14, PTPN2, PTPN9, PTPRC, PTPRG, PTPRJ, PTPRK, PTPRM, PTTG1IP, PUM1, PUM2, PUM3, QKI, RAB11A, RAB11FIP1, RAB12, RAB13, RAB18, RAB1A, RAB21, RAB2A, RAB3GAP1, RAB7A, RAB8B, RACK1, RAD21, RAD23B, RAI14, RALGAPA1, RALGAPA2, RAP1A, RAP1B, RAPGEF1, RAPGEF2, RAPGEF5, RAPH1, RARRES1, RASA2, RASAL2, RASGEF1B, RASSF3, RASSF8, RB1CC1, RBFOX2, RBM3, RBM47, RBMS1, RBMS3, RBMX, RBPJ, RBPMS, RBX1, RCC1, RDX, REL, RELL1, RERE, RESF1, RGS1, RHOH, RHOQ, RICTOR, RIN2, RIOK3, RIPK2, RIPOR2, RLF, RND3, RNF115, RNF130, RNF144B, RNF145, RNF149, RNF169, RNF19A, RNF217, RNF24, RNMT, ROBO1, ROCK1, ROCK2, ROR2, RORA, RPL13, RPL13A, RPL21, RPL22, RPL22L1, RPL27A, RPL28, RPL29, RPL3, RPL35, RPL36, RPL37, RPL39, RPL41, RPL7L1, RPS11, RPS16, RPS19, RPS24, RPS27, RPS27L, RPS28, RPS29, RPS4X, RPS5, RPS6, RPS6KA3, RPS9, RRAS2, RSL1D1, RSL24D1, RSPO3, RSRC2, RTN4, RUBCNL, RUNX1, RUVBL1, S100A10, S100A11, S100A13, S100A14, S100A2, S100A4, S100A6, SAA1, SAA2-SAA4, SAA4, SAMD4A, SAMD5, SAMSN1, SAR1A, SAR1B, SARAF, SAT1, SBF2, SCFD1, SCPEP1, SDC4, SDCBP, SDF2, SDK1, SEC14L1, SEC23A, SEC24B, SEC24D, SEC31A, SEC62, SEC63, SELENOK, SELENOP, SEMA3C, SEMA5A, SEMA6A, SERF2, SERINC1, SERINC5, SERP1, SERPINA3, SERPINB5, SERPINE1, SERPINE2, SESN1, SESTD1, SETD5, SFMBT2, SFRP1, SGK1, SGMS1, SGPP2, SH3BP5, SH3D19, SH3KBP1, SH3PXD2A, SH3PXD2B, SH3RF1, SHROOM3, SINHCAF, SLC12A2, SLC1A3, SLC20A2, SLC25A37, SLC26A3, SLC27A4, SLC28A3, SLC2A1, SLC2A3, SLC2A9, SLC30A4-AS1, SLC35F3, SLC38A1, SLC44A1, SLC4A7, SLC7A11, SLC7A2, SLC7A8, SLC9A7, SLIT2, SLK, SLMAP, SLPI, SMAD1, SMAD5, SMAP2, SMARCA2, SMC5, SMCHD1, SMG1, SMS, SMYD3, SND1, SNED1, SNRPC, SNRPE, SNX29, SNX9, SOD2, SORBS1, SORBS2, SOS2, SOX4, SPAG9, SPARC, SPARCL1, SPCS2, SPEN, SPG11, SPIDR, SPON1, SPOP, SPTAN1, SPTBN1, SQSTM1, SRGAP1, SRGAP2, SRGAP2C, SRGN, SRP14, SRPK1, SRPK2, SRPX, SRSF11, SRSF3, SSBP1, SSBP2, SSH2, SSR3, ST3GAL1, ST6GAL1, ST6GALNAC5, STAC2, STAG1, STARD13, STAT2, STAT3, STC2, STEAP1B, STX12, SULF1, SVIL, SWAP70, SYNE2, SYNJ2, SYNM, SYNPO2, TACSTD2, TAF1D, TAGLN, TAGLN2, TANC2, TAOK3, TARS1, TASOR2, TAX1BP1, TBC1D15, TBC1D22A, TBC1D4, TBC1D5, TBC1D8, TBC1D9, TBX15, TCEAL9, TCF12, TCF4, TCF7L1, TCF7L2, TCIM, TEAD1, TENM2, TENM3, TENT2, TENT5A, TERF2IP, TES, TEX14, TFPI, TGFB3, TGFBI, TGFBR2, TGFBR3, THBS1, THOC2, THRB, TIAM1, TIMM17A, TIMP1, TIMP2, TIMP3, TJP1, TLE4, TM4SF1, TMCO1, TMEM165, TMEM167A, TMEM41B, TMOD3, TMSB4X, TMTC1, TMTC2, TNC, TNFAIP2, TNFAIP3, TNFAIP6, TNFAIP8, TNFSF10, TNPO1, TNS1, TOP1, TOR1AIP2, TP63, TPK1, TPM1, TPM2, TPM3, TPM4, TPST1, TPT1, TRA2A, TRABD2B, TRIM2, TRIO, TRIP12, TRPM7, TRPS1, TSC22D2, TSHZ2, TSHZ3, TSLIG1, TTC28, TTC3, TTLL5, TUBA1A, TUBA1B, TULP4, TUT4, TUT7, TWIST1, TWIST2, TXNIP, TXNRD1, UACA, UBA52, UBASH3B, UBB, UBC, UBE2E2, UBE2H, UBE3A, UBR2, UBR4, UBR5, UBTD2, UFM1, UNC5C, UQCR10, UQCRB, USP15, USP31, USP32, USP33, USP34, USP47, USP53, USP54, UTRN, VAMP8, VCAN, VCL, VGLL4, VIM, VMP1, VOPP1, VPS13A, VPS13C, WAC, WDFY2, WDR1, WDR26, WEE1, WFDC2, WIPF1, WIPI1, WNK1, WNT2B, WSB1, WTAP, WWC2, WWOX, WWTR1, XBP1, XKR6, XYLT1, YARS1, YES1, YME1L1, YTHDC1, YWHAG, YWHAZ, ZBTB20, ZBTB38, ZBTB7C, ZC3H11A, ZC3H15, ZCCHC17, ZDHHC9, ZEB1, ZEB2, ZFAND3, ZFAND5, ZFAND6, ZFC3H1, ZFP36L1, ZHX2, ZKSCAN1, ZMYND8, ZNF254, ZNF385D, ZNF462, ZNF521, ZNF608, ZNF638, ZNF644, ZNF90, ZNFX1, ZSWIM6
Column: 42003_2022_3161_MOESM4_ESM.xlsx-Supplementary_Data_File_1-Supplementary_Data_1_DEGs_in_clusters_0_to_9
Caption: and duct-derived MEP by use of podoplanin known to regulate mammary stemness via Wnt/beta-catenin signaling**1**  Supplementary Data 1

Genes (6): AMIGO2, CD200, HYCC1, RARRES1, TNFSF10, TXNIP
Column: 42003_2022_3161_MOESM6_ESM.xlsx-Figure_2a-Gene
Caption: scRNA-seq raw data are available at the European Genome-Phenome Archive (EGA) with accession ID EGAS000010059**3**  Supplementary Data 3

Genes (5): ELF5, EPCAM, KRT14, KRT19, TP63
Column: 42003_2022_3161_MOESM6_ESM.xlsx-SF4b-Gene
Caption: scRNA-seq raw data are available at the European Genome-Phenome Archive (EGA) with accession ID EGAS000010059**3**  Supplementary Data 3

Genes (6): ACTA2, AMIGO2, CD200, RARRES1, TNFSF10, TXNIP
Column: 42003_2022_3161_MOESM6_ESM.xlsx-SF6b-Unnamed_0
Caption: scRNA-seq raw data are available at the European Genome-Phenome Archive (EGA) with accession ID EGAS000010059**3**  Supplementary Data 3

Paper: PMC8913783
